Source: Rummagene, which extracts columns of genes from supplementary tables. Genes are given as human symbols even where the study used another organism, and not in the table's order.

Genes (847): AAK1 ABCF1 ABLIM1 ACAN ACIN1 ACOT12 ADD1 ADD2 ADD3 ADGRL2 AFAP1 AFDN AGAP9 AGFG1 AGGF1 AGTPBP1 AHNAK AK7 AKAP12 AKAP13 AKAP17A AKAP9 AKT1S1 ALPL AMOT AMOTL2 ANHX ANKRD17 ANKRD44 ANLN ANP32B APEH API5 APIP APOB ARFIP1 ARHGAP12 ARHGAP17 ARHGAP42 ARHGEF16 ARHGEF18 ARHGEF2 ARID1A ARID3A ARK2N ARL6IP4 ASPSCR1 ATF7IP ATN1 ATRX ATXN2L ATXN3 BABAM1 BACC1 BAG3 BAG6 BAIAP2L1 BASP1 BAZ1A BAZ1B BCL2L12 BCL7B BCL7C BCL9 BCL9L BCLAF1 BEST1 BET1L BIN1 BIRC6 BLZF1 BOD1L1 BPI BRD2 BRD3 BSG BTBD8 BUD13 C12orf43 C1orf35 C1orf52 C2CD5 C9orf78 CAAP1 CALD1 CAMK2D CANX CAP1 CAP2 CARHSP1 CARMIL1 CASC3 CASK CBX1 CBX3 CBX5 CCDC141 CCDC6 CCDC83 CCDC86 CCDC9 CCNK CCNL1 CCNL2 CCNY CD2AP CD2BP2 CD47 CDC40 CDC42EP1 CDC42EP4 CDK11A CDK12 CDK13 CDK7 CDYL CECR2 CENPA CENPT CEP43 CEP63 CFAP119 CFL1 CFL2 CGNL1 CHAF1B CHAMP1 CHCHD3 CHD4 CHD7 CHERP CHLSN CHMP7 CIC CLDN6 CLIP2 CLNS1A CMTR1 CNOT12 COPB2 CPAP CPNE6 CRACD CRKL CSTF2T CTIF CTNNA2 CTPS1 CTR9 CTTN CTTNBP2NL CWC22 CXADR DACT3 DAXX DBN1 DCAF10 DCAF5 DCP1A DCP1B DDB2 DDI2 DDX20 DDX21 DDX47 DDX51 DDX54 DEK DENR DEPDC7 DFFA DGCR8 DHX16 DIDO1 DIXDC1 DKC1 DLL4 DMAP1 DNAJC1 DNAJC19 DNAJC5 DNMT3A DOCK1 DOCK7 DPM1 DPPA4 DSN1 DSTN DTD1 DTNA DUT DYNC1LI1 DYRK1B EAF1 EBAG9 EBNA1BP2 EDC3 EDRF1 EEF1D EHBP1 EIF2A EIF2S2 EIF3C EIF3E EIF3G EIF4B EIF4EBP2 EIF4ENIF1 EIF4G1 EIF4G2 EIF4G3 EIF5B EML4 ENSA EPB41 EPB41L1 EPB41L2 EPB41L3 EPRS1 EPS15L1 ERBB2 ERCC2 ERCC5 ERICH1 ERRFI1 ESF1 FAM117B FAM171A2 FAM171B FAM193A FARP1 FBL FGD6 FHAD1 FIGNL1 FILIP1L FIP1L1 FKBP15 FLNA FLNB FLNC FLYWCH2 FMO1 FNBP1L FNBP4 FOXK1 FOXK2 FRMD6 FXR2 G3BP1 GAL GARRE1 GATA3 GATAD2A GATAD2B GCN1 GFPT1 GIGYF2 GLCCI1 GLI3 GLI4 GORASP2 GPATCH4 GPATCH8 GREM2 GRIP1 GTF2F1 H1-10 H1-2 H1-3 H1-4 H1-5 H3-3B HABP4 HDAC1 HDAC2 HDC HDGF HDGFL2 HDLBP HIRIP3 HMG20A HMGA1 HMGA2 HMGN1 HNRNPA1 HNRNPC HNRNPD HNRNPH1 HNRNPK HNRNPU HS1BP3 HSP90AA1 HSP90AB1 HSPA9 HSPB1 HSPD1 HTATSF1 HUWE1 IDI2 IGF2BP1 IGF2BP2 IL13RA1 ILF3 ILKAP INCENP INTS7 IRF2BP1 IRF2BP2 IRF2BPL ISCU ITGA5 IVL IWS1 JADE3 JCAD JMJD1C JPH2 JPT1 KANK1 KAT7 KAT8 KCTD12 KDM2B KHSRP KIAA1143 KLC1 KLF16 KLHL36 KMT2A KMT2D KPNA2 KRI1 KRR1 KRT18 KTN1 L1TD1 LAMC2 LARP1 LARP4 LARP7 LEO1 LIG1 LIMA1 LIMCH1 LIMD1 LMNA LMNB1 LMNB2 LOC102724428 LRRC7 LRRFIP2 LRWD1 LSM14A LTBP1 LUC7L3 LUZP1 LVRN MACF1 MACROH2A1 MAGED2 MAP1A MAP1B MAP1S MAP3K1 MAP4 MAP4K4 MAP7D1 MAPK1IP1L MARCKS MARCKSL1 MASTL MATR3 MAX MCC MCM10 MCM2 MCM3 MCM6 MCRIP1 MECP2 MED1 MEIS1 MFAP1 MFHAS1 MICALL1 MINK1 MKI67 MLF2 MLLT1 MORC2 MPRIP MRTFA MSANTD2 MSH4 MSH6 MSL1 MSX2 MTA1 MTDH MYBBP1A MYCBP2 MYEF2 MYH10 MYH9 MYLK3 MYO9B NACA NAF1 NAP1L4 NAPB NASP NAV2 NCAPG NCK2 NCOA2 NCOR2 NEDD1 NEK1 NEK9 NES NEXN NFATC1 NFATC2IP NFATC4 NFRKB NFXL1 NHERF1 NIBAN2 NIFK NINL NIPBL NKAP NOC2L NOL8 NOLC1 NOP2 NOP56 NOP58 NOPCHAP1 NPC1 NPM1 NRAP NRBP1 NRDC NSFL1C NSRP1 NSUN2 NUCKS1 NUCLEOLIN NUDC NUF2 NUFIP2 NUMA1 NUMB NUP153 NUP214 NUP35 NUP50 NUP88 NUP98 OTUD4 PA2G4 PABIR1 PABIR2 PABPN1 PAFAH1B2 PAGR1 PAICS PAK1 PAK2 PAK4 PALLD PALM PALM2AKAP2 PALM3 PALS1 PARG PARN PARVA PATL1 PAXX PBDC1 PCBP2 PCDH7 PCM1 PDAP1 PDLIM4 PDS5A PDS5B PELP1 PGM2L1 PGRMC1 PHACTR4 PHF3 PHIP PHLDB1 PHRF1 PITRM1 PKHD1 PKN2 PKP2 PLEKHA6 PML PNISR PNKP PNN POGZ POLA1 POLA2 POLL POLR1F POLR2A PPAN PPEF1 PPFIA1 PPFIBP1 PPFIBP2 PPIG PPIL4 PPM1H PPP1R10 PPP1R12A PPP1R2 PPP4R2 PPP4R3A PRCC PRDM2 PRKAR1A PRKAR2A PRKD2 PRKRA PRP4K PRPF38B PRPF40A PRR12 PRR14L PRRC2A PRRC2B PRRC2C PSIP1 PSMA3 PSMD1 PSMD2 PTMA PTMS PTPN12 PTPN13 PTPN2 PTPRO PTTG2 PUM2 PURB PWP1 PWWP2A PXT1 PYGO2 RAB11FIP1 RAB1A RAD18 RAD23A RAD23B RAI1 RALBP1 RALGAPA1 RALGPS2 RALY RANBP2 RANBP3 RASSF5 RAVER1 RBBP6 RBM10 RBM15 RBM17 RBM33 RBM39 RBMX2 RCC1 RCSD1 RERE REST RFC1 RIOK2 RNF113A RNF20 RNMT RNPEP RPGR RPL14 RPL4 RPLP1 RPLP2 RPRD2 RPS27 RPS3 RRAS2 RRBP1 RRM2 RRP9 RSBN1L RSF1 RSL1D1 RSRC2 RTN1 RTN4 RXFP2 RYBP S100A13 SACK1H SAFB2 SALL2 SALL4 SAMD1 SART3 SCAF1 SCAF11 SCAF8 SCARF2 SCML2 SCRIB SDE2 SEC16A SEC31A SEC61B SEMG1 SEPTIN9 SERPING1 SET SETD1A SETD2 SF1 SF3B2 SFTPA2 SGPP1 SH3BP4 SH3BP5L SH3KBP1 SH3PXD2A SIPA1 SIPA1L1 SIPA1L2 SIRT1 SKA3 SLC16A1 SLC5A4 SLC9A1 SLTM SLU7 SLX4 SMAP2 SMARCA4 SMARCAD1 SMARCC1 SMARCC2 SMC4 SNAP23 SNIP1 SNRNP70 SNW1 SON SORBS3 SOX13 SP1 SP4 SPAG9 SPEN SPINDOC SPTBN1 SRF SRFBP1 SRRM1 SRRM2 SRSF1 SRSF10 SRSF11 SRSF2 SRSF4 SRSF5 SRSF6 SRSF7 SRSF9 SSB SSBP3 SSBP4 SSRP1 STIM1 STMN1 STMN2 STRIP1 STRN3 STT3B SUB1 SUDS3 SUMO1 SUMO2 SUPT6H SURF6 SVIL SYAP1 SYMPK SYNE1 TACC2 TACC3 TAF12 TBC1D10B TBC1D14 TCEA1 TCEAL4 TCEAL6 TCF12 TCF20 TCF7L1 TCF7L2 TCOF1 TCP11L1 TERF1 TERF2 TERF2IP TFAM TFDP1 TGFB1I1 TGOLN2 THOC2 THRAP3 THUMPD1 TIMELESS TIMM8A TJAP1 TJP1 TJP2 TK1 TLE1 TLE3 TLE4 TLN2 TMC7 TMEM131 TMEM40 TMF1 TMPO TMSB4X TMX1 TNIK TOE1 TOM1L1 TOMM22 TOP1MT TOP2A TOP2B TOPORS TOR1AIP1 TP53BP1 TP53BP2 TP53I11 TPI1 TPR TPX2 TRA2A TRA2B TRAFD1 TRAM1 TRIM28 TRIM71 TRIOBP TRIP12 TRUB1 TTC8 TTLL2 TTN TXLNA U2AF2 UBAP2L UBQLN1 UBR4 UGP2 UNG UNK USP24 USP39 USP42 USP49 USP8 UTF1 UTP18 VASH2 VCAN VCL VCP VIM VIRMA VPS4B WAPL WASHC2C WBP4 WDR44 WIPF2 WIZ WNK1 WRNIP1 WTAP XPC XRCC1 XRCC6 XRN2 YAP1 YBX1 YBX3 YEATS2 YTHDC1 YTHDF2 ZBTB21 ZBTB3 ZC2HC1A ZC3H11A ZC3H13 ZC3H14 ZC3H18 ZC3H4 ZC3HC1 ZCCHC8 ZDHHC18 ZFP28 ZFPM1 ZFYVE19 ZMYM4 ZMYND8 ZNF106 ZNF185 ZNF316 ZNF318 ZNF326 ZNF420 ZNF423 ZNF446 ZNF462 ZNF516 ZNF521 ZNF532 ZNF608 ZNF609 ZNF638 ZNF652 ZNF687 ZNF768 ZRANB2 ZYX
Column: mmc10.xlsx-Dataset_S8-Protein_name_1
Caption: We also detected and quantified 1,972 phosphopeptides corresponding to 846 proteins (Figure 6C, **Table S9**)  Table S9. All Phosphopeptides Identified and Differentially Phosphorylated in ALPK2Δ10 Cardiac Progenitor Cells Identified by Stable Isotope Labeling of Amino Acids in Cell Culture (SILAC) Proteomics, Related to Figure 6

Genes (314): AAK1 ACO2 ACOT12 AFAP1L2 AGL AKAP11 ALAD ALDH16A1 ALPL ANK2 ANP32A ANXA3 APEH APOC3 ARF4 ARHGAP17 ARHGEF16 ARPC4 ASL ATP1B1 ATP2B4 ATP5F1D ATP5PF BAG3 BCAM BCL2L12 BCL7C BCL9 BIN1 BUB3 C1orf50 CAAP1 CAMK2D CAT CCDC154 CCDC181 CCDC83 CCDC85C CCDC9 CCNK CEBPZ CEP295 CER1 CFC1 CGGBP1 CGNL1 CIC CKAP2L CMTR1 COL1A1 COL1A2 COL26A1 COL3A1 COL4A1 COL4A2 COL5A1 COL6A1 CPNE6 CRABP2 CSRP2 CTPS2 CYB5A DAB2 DACT3 DDI2 DDX18 DHPS DNAJC1 DPY19L4 DPYSL3 DUSP16 EDC3 EIF4EBP2 EMC1 EPB41L5 EPCAM EPHX1 EXOSC4 F11R FAF2 FAH FAHD1 FAM171A2 FAM171B FAM186B FAU FBLN2 FBXO48 FDPS FGB FGD6 FGG FLNB FMC1-LUC7L2 FNBP1L FOXK2 GCFC2 GLI3 GNB2 GOLGA4 GOLPH3 GPATCH4 GPATCH8 GREM2 GTF3C3 H1-0 H1-2 H1-4 HABP4 HDAC1 HDAC2 HMGA2 HMGB3 HNF1B HSPE1 HSPE1-MOB4 HTRA1 HYPK ID1 IL13RA1 INTS7 IRF2BP2 ITGA6 JCAD JPH2 JUP KANK1 KCTD12 KIF21A KMT2D LAMB1 LAMC1 LARP6 LARP7 LBH LCP1 LIMCH1 LONP1 LRRC7 LUZP4 MAP3K19 MARCKS MCAM MCM10 MEIS1 MFHAS1 MINK1 MLEC MOGS MPRIP MRPL47 MRPL49 MRPL50 MSH4 MTCH2 MYH1 MYL4 NCBP3 NCKAP1 NDUFS5 NEB NEK1 NELFA NEXN NFATC4 NID1 NID2 NRAP NRCAM NUDCD1 NUDT11 NUFIP2 NUMB NUP35 NUP85 OAT PABIR1 PAFAH1B1 PAGR1 PALLD PALM2AKAP2 PARG PARN PCBD1 PCDH12 PDLIM2 PEG10 PGM1 PIBF1 PIGS PKN2 PLS1 POLR2D PPFIBP1 PPFIBP2 PPHLN1 PPIL4 PPP2R5D PRKAR1A PRKCD PRRX1 PRTG PSAT1 PSMA3 PSMB3 PTBP1 PTPN2 PTTG1IP PTTG2 PWP1 PXT1 PYGB RALA RANGAP1 RBMX2 RBPMS RCSD1 REEP6 REST RIDA RNASEH2C RNPEP RPL13A RPL18A RPL29 RPN1 RPN2 RRP12 RSBN1L RTN1 RTN3 RUNX1T1 RUVBL1 S100A13 S100A16 SACS SCYL2 SDC4 SDE2 SEC61A1 SEMG1 SFRP1 SFTPA2 SFXN1 SH3BP4 SH3KBP1 SHC1 SIPA1 SKIC2 SLC2A3 SLC5A4 SLC75A1 SLU7 SMN1 SNIP1 SNRPB SOD2 SPARC SPCS2 SPCS3 SPSB2 SRCAP SRRT SSBP4 STAG2 STX3 SURF4 SVIL TARS1 TBC1D10B TERF2 TF TIGAR TIMELESS TINAGL1 TLE1 TLE4 TM9SF2 TMED10 TMEM131 TMEM229A TMEM33 TNIK TOP1MT TPM1 TRAM1 TSC22D1 TSG101 TSNAXIP1 TSPAN14 TTC8 TUBA1A TUBB3 TYW1 UFC1 UTP20 UTRN VAT1 VDAC2 VGF VPS13C WDR90 XPOT YEATS2 YLPM1 ZBTB8A ZFC3H1 ZFYVE19 ZKSCAN5 ZNF462 ZNF521 ZNF608 ZSCAN16 ZSCAN18
Column: mmc7.xlsx-Dataset_S5-Unnamed_2
Caption: (157 induced, 160 repressed) were differentially expressed (≥2-fold; log2; Figures 6B and S5, and **Table S6**)  Table S6. All Proteins Identified by Stable Isotope Labeling of Amino Acids in Cell culture (SILAC) Proteomics, Related to Figure 6

Genes (238): ABLIM1 ACLY ACTN1 ACTN4 ACTR1A ADSS2 AGRN AKAP13 AMOT ANXA3 AP1B1 APOE ARIH1 ARSB ATP1A1 ATP1B1 ATP5MG ATP5PB ATP6V1E1 ATXN2L AVEN BAG2 BBLN BCAT1 BCL7A BIN1 BLM BPTF BUD13 CCDC85C CDC42 CDC42BPB CDCA5 CDH3 CENPV CHAF1A CHTOP CIC CKS2 CLIC1 CLTC CNPY4 COBLL1 COL1A1 COL26A1 COL3A1 COL4A1 COL4A2 COLGALT1 CPNE1 CPVL CRACD CRELD2 CST1 CTNNB1 DAZAP1 DCBLD2 DDX20 DDX41 EARS2 EEF1D EEF1G EEF2 EFTUD2 ENY2 EPN1 ERC1 F11R FABP3 FAM114A1 FASN FBLN1 FBLN2 FBN2 FERMT2 FGF8 FGG FKBP10 FLNB FN1 GAP43 GCHFR GDI2 GLUD1 GNB1 GOLIM4 GORASP2 GOT1 GPATCH2 GPBP1 GPC1 GPI GRB2 GTF3C3 H1-2 HDGFL3 HIGD1A HINT2 HIRIP3 HLA-B HTRA2 IDH2 IGFBP7 IMPDH2 IQGAP1 ISOC2 ITGB1 ITGB5 ITM2C JUND KCNJ12 KPNA1 KPNB1 KRT19 LAMA1 LAMB1 LAMC1 LARS1 LBH LETM1 LRPPRC MAP1A MDC1 MED29 MND1 MRPS14 MRTFB NAF1 NARS1 NCOR2 NDUFA3 NDUFB9 NDUFS1 NFYA NFYB NID1 NPTN NQO1 NSF NUBP1 NUMB OTUB1 P3H2 PABIR1 PALM2AKAP2 PAM16 PDLIM3 PFAS PGD PHF3 PLD3 PLIN2 PLS3 PLXNB2 PNKD PODXL PRDX1 PRDX2 PRDX3 PRMT1 PRRX1 PSMA3 PSMD3 PTBP2 PTPRZ1 PUM1 PURA PYGO2 QSER1 RAB14 RAC1 RALA RAMAC RBM33 RCC2 RCSD1 RNASEH2C RPA2 RPL10A RPL15 RPL26 RPL27 RPL37A RPN1 RPS15 RPS24 RPS8 SALL2 SDE2 SDHAF4 SELENBP1 SEPHS1 SETD1A SFRP1 SFXN1 SH3BGR SLC25A6 SLC38A2 SLC3A2 SLC7A5 SPINT2 SPP1 STX12 SURF6 SVBP SYNRG TDRP TF THY1 TIMM44 TLN1 TMOD1 TNNT2 TNPO1 TNRC6B TOM1 TP53I3 TUBA4A TUBB8 TUFM UBA1 UBE2D2 UGP2 UPF1 UQCRC1 VAMP8 VAT1 WDR1 WIPF1 WIZ XRCC4 YAF2 YAP1 ZNF143 ZNF185 ZNF286A ZNF608 ZNF638
Column: mmc4.xlsx-Dataset_S2-HSPG2
Caption: This analysis identified 241 ALPK2-regulated proteins in CPCs (126 upregulated, 115 downregulated; Figure 4M, **Table S3**)  Table S3. ALPK2 Regulated Proteins Identified by Label-free Quantitative (LFQ) Proteomics in Cardiac Progenitor Cells, Related to Figure 4

Paper: PMC5993047
